Gene lists read by software from the paper's tables and supplementary files (Rummagene). Names were converted to human gene symbols, whatever the organism studied; row order is not kept.

Genes (19): ATF3, BTG2, CREBBP, DBP, EGR2, EGR3, FOS, FOSB, FOSL2, HBP1, IER2, JUN, JUNB, KLF13, KLF6, NFKBIZ, NR4A1, TBX3, ZBTB16
Column: BMRI2019-8962682.nxml--Gene_symbol
Caption: reperfusion phase. Notably, among these 203 differentially expressed genes (DEGs), there are 19 TFs (**Table 1**)  Identified differentially expressed TFs. (Comparison: 1: Ish_30 min vs. Sham, 2: Ish_60 min vs. Ish_30 min,3: Ish_90 min vs. Ish_60 min, 4: Ish_90 min_rpf vs. Ish_90 min, 5: Ish_90 min_rpf vs. Sham)EGR3HBP1ZBTB16IER2CREBBPATF3NR4A1JUNBNFKBIZFOSKLF6JUNFOSBBTG2TBX3FOSL2EGR2KLF13DBP

Genes (63): ADM, ADORA2A, ADORA2B, AGT, AKT1S1, ALOX5, AOC3, ATF3, BCL2, CASP3, CAV1, CCL2, CCL3, CDKN1A, CXCL1, CXCL2, CYBB, EDN1, EGF, EGR1, EPO, FGF2, GPX1, HBEGF, HGF, HIF1A, HMOX1, HSPA8, IL10, IL1A, IL1B, IL6, IL6ST, LCN2, MAPK14, MAPK8, MAPK9, MMP9, MPO, MYD88, NFE2L2, NOS2, NOS3, PLAT, PPARA, PPARG, PTEN, PTGS1, PTGS2, RELA, SELE, SIRT7, SLC9A1, SOCS1, SOD1, SOD2, STAT3, SULT1E1, THBS1, TICAM1, TLR2, TLR4, TNF
Column: 8962682.f1.xlsx-IR_related_gene-I_R_related_gene
Caption: See the Supplementary Material for comprehensive image analysis  Click here for additional data file

Genes (125): ADAMTS4, ADGRE1, ADM, ADORA2B, AGT, AKT1S1, ALOX5, AP3M1, ATF3, BCL2, BTG2, CASP3, CAV1, CCL2, CCL3, CD5L, CD68, CDKN1A, CHKA, CRBN, CTSS, CXCL1, CXCL2, CYBB, DBP, DESI2, DHCR24, DNAJB1, DUSP1, DUSP16, DUSP6, ECM1, EDN1, EGF, EGR1, EGR2, EGR3, EIF4EBP3, FBXO31, FGF2, FKBP5, FOS, FOSB, GADD45B, GADD45G, GMFB, GPX1, HBEGF, HBP1, HECTD2, HERPUD1, HIF1A, HMOX1, HSPA8, HSPB1, IFRD1, IL10, IL1A, IL1B, IL6, IL6ST, JMJD1C, JUNB, KCTD12, KIF1B, KLF10, KLF13, KLF6, LCN2, LPIN2, LYVE1, MAP3K5, MAPK14, MAPK8, MAPK9, MID1IP1, MMP9, MYD88, NDEL1, NFE2L2, NFKBIZ, NOS2, NOS3, NR4A1, PHIP, PLAT, POR, PPARG, PTEN, PTGS2, PTPRB, PUM1, RABGEF1, RBBP4, RBM39, RBPMS, RELA, RGS5, RHOB, RPRD2, SAA4, SELE, SERINC3, SFPQ, SIRT7, SLC25A25, SLC25A32, SLC39A14, SLC9A1, SOCS1, SOCS3, SOD1, SOD2, SRRM2, ST3GAL5, STAT3, SULT1E1, TFPI, THBS1, THRAP3, TICAM1, TIMD4, TLR4, TNF, ZFP36L1
Column: 8962682.f1.xlsx-Fig2A-GPCPD1
Caption: See the Supplementary Material for comprehensive image analysis  Click here for additional data file

Genes (49): ADM, ADORA2B, AGT, AKT1S1, ALOX5, BCL2, CASP3, CAV1, CCL2, CCL3, CDKN1A, CXCL2, EDN1, EGF, EGR1, FGF2, GPX1, HBEGF, HIF1A, HMOX1, IL10, IL1A, IL1B, IL6ST, LCN2, MAPK14, MAPK8, MAPK9, MMP9, MYD88, NFE2L2, NOS2, NOS3, PLAT, PPARG, PTEN, PTGS2, RELA, SELE, SIRT7, SLC9A1, SOCS1, SOD1, SOD2, STAT3, SULT1E1, TICAM1, TLR4, TNF
Column: 8962682.f1.xlsx-degree-target
Caption: See the Supplementary Material for comprehensive image analysis  Click here for additional data file

Paper: PMC6875376
